Paper: PMC8974045
Gene lists read by software from the paper's tables and supplementary files (Rummagene). Names were converted to human gene symbols, whatever the organism studied; row order is not kept.

Column: KBIE_13_2031394.nxml--Name
Caption: method [28] and normalized by GAPDH or U6. Primers for amplification are shown in **Table 2**  Sequences of primers used for qRT-PCRRSU1P2let-7aTex10ABCG2NANOGALDH1OCT4SOX2GAPDHU6
Genes (6): ABCG2, SOX2, ALDH1A1, POU5F1, GAPDH, NANOG
